Paper: PMC12728205
Source: Rummagene, which extracts columns of genes from supplementary tables. Genes are given as human symbols even where the study used another organism, and not in the table's order.

Column: 41598_2025_27865_MOESM1_ESM.pdf-4-D9
Genes (19): ARHGEF15, ATP5PF, BAG6, C6orf47, CLIC1, ELSPBP1, F10, F11, F12, F2, F3, F5, F7, F8, F9, GPANK1, MSH5, PRB3, USE1

Column: 41598_2025_27865_MOESM1_ESM.pdf-7-E9
Genes (20): ATP5PF, BAG6, C6orf47, CLIC1, ELSPBP1, F10, F11, F12, F2, F3, F5, F7, F8, F9, GPANK1, HMX1, MSH5, PRB3, RLN2, WHR1
